Source: Rummagene, which extracts columns of genes from supplementary tables. Genes are given as human symbols even where the study used another organism, and not in the table's order.

Genes (33): ATM ATR BAP1 BRCA1 BRCA2 BRIP1 CDKN1B CDKN2A CHEK2 COL7A1 DDB2 EPCAM EXT2 FANCM FH GJB2 MAX MSH2 MSH6 MTAP PMS2 POLE POT1 PRDM9 PRKAR1A RAD51C RAD51D RECQL RHBDF2 TSC1 TSC2 UROD VHL
Column: 12894_2022_Article_1141.nxml--Gene
Caption: general population was determined by searching the gnomAD (Table 3 for pathogenic and Table **4**)  Summary of patient and mutational status and OR for patients with likely pathogenic germline mutations in this studyATMATRBRIP1CDKN2ACHEK2COL7A1DDB2EXT2PRDM9RAD51CRAD51DRHBDF2MSH6RECQLBAP1CDKN1BFANCMPOLEVHLBRCA1FHGJB2MAXMSH2PMS2POT1PRKAR1ABRCA2EPCAMMTAPTSC1TSC2UROD

Paper: PMC9710079
